Paper: PMC10973144
Source: Rummagene, which extracts columns of genes from supplementary tables. Genes are given as human symbols even where the study used another organism, and not in the table's order.

Column: fimmu-15-1328781.nxml--Glycosylation_of_macrophage_proteins_that_promotes_inflammation
Genes (6): TLR7, BSG, TLR2, TNFRSF1A, CD14, STAT3
